Source: Rummagene, which extracts columns of genes from supplementary tables. Genes are given as human symbols even where the study used another organism, and not in the table's order.

Genes (148): ADORA2A, B2M, BTLA, BTNL2, CCL1, CCL11, CCL13, CCL14, CCL15, CCL16, CCL17, CCL18, CCL19, CCL2, CCL20, CCL21, CCL22, CCL23, CCL24, CCL25, CCL26, CCL27, CCL28, CCL3, CCL4, CCL5, CCL7, CCL8, CCR1, CCR10, CCR2, CCR3, CCR4, CCR5, CCR6, CCR7, CCR8, CCR9, CD160, CD244, CD27, CD274, CD276, CD28, CD40, CD40LG, CD48, CD70, CD80, CD86, CD96, CSF1R, CTLA4, CX3CL1, CX3CR1, CXCL1, CXCL10, CXCL11, CXCL12, CXCL13, CXCL14, CXCL16, CXCL17, CXCL2, CXCL3, CXCL5, CXCL6, CXCL8, CXCL9, CXCR1, CXCR2, CXCR3, CXCR4, CXCR5, CXCR6, ENTPD1, HAVCR2, HHLA2, HLA-A, HLA-B, HLA-C, HLA-DMA, HLA-DMB, HLA-DOA, HLA-DOB, HLA-DPA1, HLA-DPB1, HLA-DQA1, HLA-DQA2, HLA-DQB1, HLA-DRA, HLA-DRB1, HLA-E, HLA-F, HLA-G, ICOS, ICOSLG, IDO1, IL10, IL10RB, IL2RA, IL6, IL6R, KDR, KIR2DL1, KIR2DL3, KLRC1, KLRK1, LAG3, LGALS9, LTA, MICB, NECTIN2, NT5E, PDCD1, PDCD1LG2, PVR, RAET1E, STING1, TAP1, TAP2, TAPBP, TGFB1, TGFBR1, TIGIT, TMIGD2, TNFRSF13B, TNFRSF13C, TNFRSF14, TNFRSF17, TNFRSF18, TNFRSF25, TNFRSF4, TNFRSF8, TNFRSF9, TNFSF13, TNFSF13B, TNFSF14, TNFSF15, TNFSF18, TNFSF4, TNFSF9, ULBP1, VSIR, VTCN1, XCL1, XCL2, XCR1
Column: 12885_2023_11426_MOESM10_ESM.xlsx-Sheet1-Unnamed_1
Caption: correlation test. The pearson correlation coefficients (r) of 5 IGLCs were in Supplementary Table **64**  Additional file 10: Supplementary Table 64. The pearson correlation coefficients (r) of 5 IGLCs

Paper: PMC10544594
